Paper: PMC12120020
Gene lists read by software from the paper's tables and supplementary files (Rummagene). Names were converted to human gene symbols, whatever the organism studied; row order is not kept.

Column: 41467_2025_60228_MOESM1_ESM.pdf-5-Unnamed_0
Genes (7): DDX10, DNTTIP2, THRAP3, NAT10, BYSL, ESF1, NOL10

Column: 41467_2025_60228_MOESM3_ESM.xlsx-GBM_cells_vs_NHA-Table_1_LC-MS_screen_of_highly_expressed_proteins_in_GB_cells_and_GSCs; 41467_2025_60228_MOESM3_ESM.xlsx-387-456_GSC_vs_DGC-Accession; 41467_2025_60228_MOESM8_ESM.xls-figure1D-Accession; 41467_2025_60228_MOESM8_ESM.xls-figure1D-Accession_1
Genes (40): PPIL1, EHD1, PARP1, BAG2, ARF6, PEA15, PHB1, PA2G4, ADNP, MYEF2, TBL3, SRP14, COPB1, TLN1, RCOR1, ARPC2, ANXA5, MAP1B, ADAR, C6orf58, MCCC2, ACTN4, ANXA1, MYH9, ARL6IP5, FKBP4, VASP, CAP1, SRSF5, UCHL1, NSDHL, SRSF3, ZYX, CLIC4, BLMH, TFRC, HDAC2, RBM17, CNN3, AATF

Column: 41467_2025_60228_MOESM4_ESM.xlsx-Sheet1-Unnamed_1; 41467_2025_60228_MOESM8_ESM.xls-figureS4A-Entry_Name
Genes (717): AHNAK, RPL28, MRPS5, RPL3, H2AC14, STT3B, P4HA2, RPS15A, LCN1, TCOF1, XPOT, CYB5B, MYSM1, FAM3C, DR1, PPM1G, RPL6, EEF1E1, IK, MYH4, TPM4, SNRPD3, RRP9, MAVS, HP1BP3, PFKM, RRP15, PRR14L, PQBP1, CANX, CWC15, MSI1, H4C1, HNRNPC, CBX3, EEF1B2, FLG, ATP5F1D, MRPS26, ASAH1, H2AC25, MAP4, NOLC1, RPL27A, CCDC6, H2BC12, CSTB, MYCBP, FHL2, CCDC86, FABP5, DNAH8, GNL2, DDB1, PIP, DAP3, MRPS34, BCAS2, MRPS31, CKAP4, ZG16B, SOD2, RPL17, ATXN10, DDX50, NDUFA5, METTL25, ATP5PD, LASP1, MATR3, PSMB4, SEMG1, CDV3, MYL12A, ZNF212, MARCKS, TUFM, SDF4, BLMH, RPS5, DCAF13, PSMA4, RPL12, CEBPZ, TAF15, RBBP7, RILPL1, MRPL50, PTMS, URB2, LACTB, TMEM109, MRPS18B, RPS20, METAP2, SSR4, MYH9, NAT10, NSA2, RBM10, NUCB1, MMEL1, GUCY1A2, SYAP1, NDUFAF2, MTPN, SRI, PGRMC2, CDK5RAP3, COL6A1, RPS16, MRPL43, CHCHD2, MRPS6, SARNP, ACIN1, ENO2, IMPDH2, STX7, ANP32E, DLST, RPLP2, ZNF384, RNF2, SLC25A3, RPS9, DHX30, PRKAR1A, POLR2B, NUDT5, UTP15, PSMB3, FLG2, EXOSC7, PKP1, TMEM70, KLC1, LTV1, RPL18A, IREB2, DDX21, NOL10, CETN2, TIMM13, RPS10, RCN1, TIMM50, PJA2, DNTTIP2, NT5DC2, POLR2C, PSMB5, NTPCR, SAMHD1, SERPINC1, QPRT, CREM, LBR, ADD3, TRIO, SLC25A1, PSMA5, H3C14, COPS3, TSN, GADD45GIP1, FARSA, PFKL, VAPA, CAPRIN1, SETX, RFC4, DCD, SPECC1, RANBP1, CDH2, SSBP2, SCO1, EXOSC6, TGM1, DNPEP, TTN, HSPA8, QKI, SBSN, NAGK, SUN1, RBM28, RRS1, BRIX1, NAP1L1, BAG2, RPL36, C1QBP, GSN, FKBP1A, PPP1CC, YBX3, PFDN5, H1-10, CLTA, WDR46, CAPZA1, KCTD7, CD44, RPL31, BTF3, MRPL11, SNRPE, CILP, AATF, ADGRE5, SEPHS1, COMMD9, H2AX, SLC25A13, GEMIN2, CDKN2D, FBL, MANSC1, SLC3A2, SSBP1, GTF2F1, SLC25A18, RPS2, STAU1, RPL19, PPP1CB, JPT1, ZCCHC3, ADH5, SNAP23, PRRC2A, RPS15, EWSR1, FTH1, VAPB, RRP1B, ATP6V1G1, CYC1, EBNA1BP2, RNF114, LPL, PFN2, NOC3L, LRRFIP2, TMCO1, CPA4, FASTKD5, RPL24, U2AF2, TBCA, SSR1, A1BG, HBB, HNRNPF, ASPH, PSME3, MACROH2A1, RPS25, HPRT1, ISYNA1, PSMD9, SCN2A, BUD13, CTSA, TPM3, STON2, MRPS16, PYM1, CLTC, EIF4B, LGALS7B, VIM, FTL, EIF2B4, RPS18, ALDH5A1, STING1, RPL14, SUCLG1, KRT80, CYB5R3, COPS8, CLU, RWDD1, PDCD6IP, PPP1CA, MRPS23, DSC3, TEX11, PSMA3, SNRPC, NCSTN, CAT, KTN1, TXNDC17, NOM1, XRCC4, RPL13, PBXIP1, RRP12, RCN2, CREG1, NUCB2, IPO5, RPL10A, MRPS14, RPL7, H1-3, PDCD5, ITGB1, PLIN3, SF3B2, AGK, HNRNPDL, TPM2, RPL35, RPLP1, PRKRA, MPHOSPH10, PPP6C, VBP1, LATS1, NAP1L4, RPL5, RALY, CDSN, SQSTM1, ACAT2, PSMB6, FYN, RPL23, GNL3, PRKDC, NDUFA6, EIF3D, EMD, PFDN6, CST6, PON2, SNRPD2, MRPL12, DDX18, ARPP19, RPS21, IMP3, ZNF24, RPS12, BZW1, H1-5, PFDN2, ALB, EDF1, CSTA, H1-4, RPL37A, EIF3J, ALYREF, DKC1, LSM3, GSR, ERP29, PPP1R12A, PES1, CALM2, CHTOP, TOMM22, MRPS17, S100A9, METTL17, H2AZ1, PRPF19, NOL6, CPS1, PNN, RPL22L1, BCAP31, CTNNA1, JUP, AZGP1, IKBIP, ADGRE3, SLIRP, SLC25A6, BTN1A1, UBQLN2, MRPS35, PBDC1, RPL13A, PTCD3, SLC25A5, RPLP0, COX5A, NUP62, VN1R5, CLINT1, TMX1, RPL4, RPS24, DDX54, THRAP3, HNRNPAB, VNN1, ALDOC, RBBP4, NUCKS1, NOP2, CTSB, KNOP1, MIX23, ILF3, BSG, HMGB2, SYTL2, SERBP1, MRPS2, KRR1, CPOX, ZRANB2, NUP93, CHMP5, SRSF7, AP1B1, KPRP, MUC1, ZFYVE9, CCAR2, CUL1, TIMM8A, SF3A1, NUMA1, PSMA7, HLTF, SMC3, BAG3, RPL29, BCAT1, PDAP1, KRT8, RPS11, SHMT1, S100A12, LAS1L, CD37, FTSJ3, NACA, GTF2E1, PC, CHMP4B, PGRMC1, DDX24, TRIM25, RPS14, TPR, RPA2, SOD1, COX4I1, CD63, CAD, ADNP, PSME1, AFG3L2, S100A8, NDUFB9, PAICS, MRPS27, NPM1, TMOD3, MLF2, ERH, PFDN1, HACD3, RPL36A, DIRAS2, NHP2, SRSF5, TPD52, UBE2L3, CARNS1, PSMD7, ARL1, MYO18A, MTAP, ADD1, TRA2B, DDX56, ESF1, MYO10, MRPS9, PLOD3, SMNDC1, UBAP2L, HEXIM1, BTF3L4, NES, SLC25A10, NOP56, UTP14A, UQCRB, DNAJA2, MRPL28, DLD, COPS4, KHDRBS1, PPHLN1, PHB1, SERPINB12, OCA2, RSL1D1, TMPO, EIF5, LUC7L, GGH, RPS8, KHSRP, CHMP4A, CCDC124, H1-2, UBTF, FIP1L1, TBK1, PARK7, RPS13, PRKCSH, U2SURP, POLR2I, U2AF1, NASP, BAX, WDR12, CCDC47, ETFB, RAD51, CENPV, PSMB1, CALR, UBE2I, LSM4, LUC7L3, DTD1, JAK1, NAA15, PRDX4, YBX1, SNU13, DDX46, RBM39, IMP4, BABAM1, STMN1, CALD1, RCL1, MRPS25, TXN, VTI1B, RPS6, WDR43, DSC1, FHL3, NUP107, CCL26, RTN1, LRRC2, ABT1, CCDC43, TPD52L2, XRN2, CRIP2, TGM3, SPARC, NOL11, GNPDA1, GID8, NPM3, TCF12, HIC2, TOP2A, NDUFA13, RNF113A, CTTN, NHERF1, ATP1B3, OCIAD2, SLC25A11, SRSF3, EIF6, DSP, LRPAP1, FBXW11, ST13, POF1B, NGDN, CCDC50, GTF2I, ATXN2L, NUP58, EEA1, IL36G, DDX10, SH3KBP1, METTL13, FUS, RPS23, CHTF18, SCARB1, PSMA1, MGST3, H2BC3, ZNRD2, FYCO1, ZYX, GATAD2B, BYSL, EPN2, COPE, TCEAL4, NDUFA8, CDC5L, LYZ, EIF3B, RRBP1, PPAN, HMOX2, SRSF1, EHMT2, LTF, RCN3, POLR2H, MRPS33, IMPA1, TRIM28, DFFA, DCTN2, SET, MYBBP1A, DDRGK1, SERPINB3, MARCKSL1, HMGB1, NOP58, TRAFD1, TOP2B, NUCLEOLIN, GRWD1, MYL6, SEC13, ASS1, LSM1, DEK, LRRC7, NCCRP1, PPP1R2, PDCD2L, KRI1, FDFT1, PCMTD2, OCIAD1, ECI1, FANCM, PSMA2, ETFA, MRPL17, FAM162A, RPL35A, GOLM1, DIABLO, PPP6R3, STIP1, SF3B6, MRPS7, GPBP1L1, S100A11, HSPA5, MIF, MRPS22, BCLAF1, DYNC1LI1, RNASE7, RTN4, IMMT, ANKHD1, MRPS10, SMOX, DAZAP1, CNOT9, IQGAP1, RAB6A, DDX55, HRNR, C3, LRRC59, CALU, ATAD3A, RPS3A, RPL38, HRG, ATP5PO, RPL36AL, SSRP1, LGALS3BP, SLC1A5, CDC123, NUP210, MRPL54, RPS26, VARS1, SAFB, PSMB2, DSG1, IGF2BP3, P4HA1, KAT7, TTC1, BAZ1B, ARG1, FUBP1

Column: 41467_2025_60228_MOESM8_ESM.xls-figure1C-Unnamed_0
Genes (11): MYH9, RBM17, CAP1, FKBP4, EHD1, ANXA5, AATF, ACTN4, PEA15, C6orf58, ANXA1

Column: 41467_2025_60228_MOESM8_ESM.xls-figureS5K-Gene
Genes (507): H4C5, CYB5R2, C3AR1, PADI4, SAPCD2, GOLGA7B, DHRS9, L1CAM, LIF, IGF2, TGFBR2, HMGA2, AUNIP, XKR5, TYMP, SERPINB7, EGLN3, HBEGF, PSD4, CLDN5, NAV3, ATOH8, SLC44A3, NCAPH, PLAC1, COL22A1, MYB, HEPH, PIK3R6, HTR7, CSF3, ADAM28, ITGA9, PIK3CD, GINS2, CXCL1, ILDR2, ANGPTL4, HASPIN, HLF, GPR88, ARHGEF16, COL14A1, UBASH3A, AFF2, C1S, CPA5, RRM2, MEIS3, LAMB3, NPS, FILIP1L, PPP4R4, INHBA, EXO1, BEST3, CCL5, TRIML2, TNFAIP6, CHTF18, PRSS23, CXCL12, ISLR2, IL7R, VSTM2L, CSF2, EXOC3L4, C7orf57, TYRP1, HR, TNFRSF9, PRLR, ARC, ISG20, RAD51, RGS1, AATF, SLN, SPMAP2, LRRC71, HEATR9, CDKL5, IFNE, AQP9, TSPAN19, DAPP1, EME1, HCAR2, EHD2, HJURP, VEGFC, GINS1, AHNAK2, GDF5, E2F1, CXCR2, CDCA5, ITGA11, PPP2R2B, CRYBB1, SCN1A, TNNI2, NOD2, TCIM, TERT, DEPTOR, SLC8A2, DSP, PRR20G, OGDHL, GBE1, SMIM45, DUSP2, IL24, FANCI, H1-5, HES5, MT1X, SPC24, ACHE, ALDH1A3, AMPD3, MAP1LC3C, GBP4, ACKR3, IL4I1, TAC1, MDGA1, CATSPERT, CCNP, CENPM, FHDC1, MAD2L1, MMP13, IRAG2, GARIN1B, CXCL9, SMCO2, CCR7, PBK, LOXL2, LY6K, NPTXR, PIWIL2, H4C1, AMPH, EVA1A, LIMS2, RAET1L, ABCA6, ENTPD8, STMN4, GBP1, NIBAN1, CALB1, CDT1, GBP2, HPDL, GARIN1A, PRDM8, ANXA1, ABCB1, NRCAM, CNTNAP3, LGI2, BMAL2, FAM180A, PROM1, MAMDC2, CD38, KRT16, SYTL2, SERTAD4, SRGN, MEFV, GLIPR1, ID3, GIPC3, PRICKLE2, FAM241A, TREM1, PLA2G4C, PLAUR, IL11, GRB7, CALB2, TMEM98, ODAPH, E2F2, C1QTNF1, GABRE, VNN1, CXCL5, CPA4, PTHLH, XAF1, COL12A1, CLIC5, GFPT2, IGFN1, KRT15, CHST1, SCN11A, SGK1, KLHDC7B, ABCA4, SEMA5A, NPY1R, CKMT1A, CD40, PRF1, ADCY8, TAL2, LPL, MMP10, ATP6V0D2, CYP2S1, KYNU, H4C8, HIF3A, CLEC2B, ASB2, IL1A, FN1, TRAF1, SDC4, POC1A, DDIT4L, AIM2, IL1B, SBK2, RAD54L, LGR5, DNER, DCBLD2, ME3, ELF3, ZEB2, CCL20, TNIP3, SLC15A3, CHRNA1, TBX6, CACNA1S, PI3, ZYG11A, HMOX1, PKMYT1, ARFGEF3, EFCC1, ZNF695, EREG, TMCC3, FGF13, TAF7L, CALHM5, MCM10, OLFML3, PTGS2, FBXW10B, LLPH, MUC12, CLDN4, PLAU, PCDH1, DOCK10, NFE2L3, C6orf58, ORC1, CTSS, IL15, SCN3B, STAT4, AMIGO2, AKR1B15, S100A2, ZNF827, ADAMTS9, COXFA4L3, TNFRSF13C, GIMAP8, RNF212B, DYDC2, CHODL, RNF144B, EPAS1, HRH1, FABP4, GBP3, IDO1, ITGB8, PLA2G4A, GXYLT2, TLR1, SAMD11, PDCD1LG2, CXCL8, RCAN2, SLC24A5, SFRP2, SFN, NPAS2, FXYD2, PTH1R, WNT6, NT5M, HDAC9, CDC45, TMEM150B, COL17A1, SKA3, MPP4, SEMA3C, RIPOR3, ABTB3, MAN1A1, S100A3, MGLL, TLR6, NRGN, POPDC1, SLC22A1, ADORA2A, MMP7, TTLL6, PARP8, ASF1B, CRTAC1, KCNT2, AKR1B10, EGR4, LCP1, TNFSF10, TMEM217, CXCL11, MMP1, HCAR3, SSPN, NUP62CL, CHI3L1, SLFN5, KRT7, LURAP1L, IMPG2, PTPRN, RASEF, FAM222A, ZP4, ANXA5, TUBB2A, ICAM1, NEURL3, LAMP3, SQOR, CPM, PRRT4, TP63, SLC16A6, ACTL8, KIAA1217, SMIM17, LVRN, NXPE2, H3C2, RHAG, LHFPL6, F2RL2, VSTM2A, VLDLR, NUGGC, TFPI2, AQP1, C2orf66, CDKN2B, MYO3A, BDKRB2, CXCL10, PTGER4, RIMS4, SLC2A14, ZWINT, MOGAT1, GRPR, CD82, MAMSTR, MMP3, XRCC2, SNAI2, CMTM1, VNN2, GALNT15, ITGAM, LRFN1, CRYBA4, CDK6, MME, KIF18B, BIRC5, CDC6, NCF2, UPB1, PID1, CD80, ABCC3, LAMB4, BCL2A1, FANCD2, NUSAP1, TMOD1, KLF7, PTX3, ZBTB8B, RRAD, SELE, MRGPRX3, PRKCH, DUSP26, DTL, CDC20, COL5A3, NXPH1, KRT86, SERPINB8, ATP10B, EHF, CACNA1A, ARL14, CCKAR, FOXM1, FBXL22, ADAM32, MCM4, HIVEP2, EMILIN3, ARHGAP40, IL6, ADPRH, DHFR, MMP12, MARCHF4, MYC, GABRR2, C10orf90, IGSF1, FAIM2, IGFBP3, TNFSF14, IL10RA, NEK10, C4orf36, KRT17, FMNL1, NRN1, NT5E, PLEKHD1, NKX3-1, C3orf80, DAB2, LBH, MEGF6, SCNN1B, H2BC13, MYH15, ADAM21, XIRP1, VGLL2, BIRC3, CD274, DES, CDCP1, POU2F2, MMP19, RAC2, MAP3K7CL, DEPP1, BUB1B, IL32, CCDC146, H2AC20, FOXI3, H3C6, KCNH8, GBP5, GPR39, ARID5B, CA8, RECQL4, FZD6, TRAIP, CLDN1, MMP9, SYT12, MYBL2, AQP6, MT3, P3H2, SERPINA10, CASZ1, WFDC3, C11orf86, BIN1, AMBP, BNC2, ITGAX, CDCA8, BHLHE41, KIFC1

Column: 41467_2025_60228_MOESM8_ESM.xls-figureS5K-GeneName
Genes (508): NUSAP1, COXFA4L3, CCR7, HBEGF, NXPE2, ZNF827, RGS1, SLFN5, CDC45, MYC, NPS, LLPH, IL6, EXOC3L4, PI3, IL1A, ADAM32, CHTF18, CRYBA4, SDC4, CALB1, LAMB4, TNFRSF9, DEPTOR, NT5M, H2AC20, PIK3CD, IL15, ABCC3, CXCL11, NFE2L3, HRH1, MMP3, BIRC5, FABP4, VLDLR, DUSP26, FAM222A, C1S, LGI2, MMP10, CLEC2B, XRCC2, NXPH1, CALHM5, C11orf86, HCAR3, CDCP1, HMGA2, SLN, MARCHF4, GRPR, SYTL2, MAN1A1, CHI3L1, PRKCH, DHRS9, GOLGA7B, COL12A1, ATP10B, CENPM, FBXW10B, NAV3, BIN1, AMPD3, PIWIL2, MAP3K7CL, WFDC3, MYH15, CDKN2B, ELF3, PPP4R4, EFCC1, CDT1, BNC2, SLC24A5, SLC8A2, PSD4, MMP9, CCDC146, HMOX1, RAC2, S100A3, VNN1, IGFN1, CNTNAP3, TBX6, FAM180A, HDAC9, SAPCD2, TRAIP, SERPINB8, AQP6, TRAF1, NCAPH, GALNT15, SBK2, ZP4, ACTL8, FANCD2, L1CAM, FZD6, NCOR2, RASEF, P3H2, PRDM8, PRRT4, C4orf36, NOD2, AKR1B15, MMP19, H4C1, BMAL2, GABRE, CD82, SERPINA10, MCM10, CXCL8, CDC20, TNFSF10, FBXL22, ACKR3, PTGS2, ODAPH, PTX3, SNAI2, FOXM1, CXCL10, UBASH3A, KIAA1217, SPC24, CLDN5, TAC1, S100A2, SFRP2, LIF, PRR20G, DDIT4L, ARHGAP40, NIBAN1, ATP6V0D2, ACHE, SMIM45, COL17A1, ADAM21, GBP3, IGSF1, AATF, CACNA1S, ASF1B, MRGPRX3, TLR1, KLF7, C3AR1, KRT7, KIF18B, NPY1R, ARL14, KRT16, BCL2A1, DYDC2, ZBTB8B, GBP1, PLAU, CXCL12, IL11, STAT4, FANCI, DHFR, XIRP1, LAMB3, FXYD2, STMN4, CASZ1, ITGAM, C6orf58, NUP62CL, NCF2, VGLL2, PDCD1LG2, MDGA1, ZNF695, PIK3R6, NPTXR, EHD2, AMBP, WNT6, CXCL9, SCNN1B, SLC16A6, MEFV, SLC15A3, LAMP3, ISG20, TFPI2, LGR5, CKMT1A, INHBA, GBP5, NPAS2, SFN, MMP12, IGF2, IL1B, ISLR2, AQP9, CD38, SLC22A1, LURAP1L, ZEB2, VNN2, H2BC13, GABRR2, LHFPL6, CRYBB1, DAPP1, MEGF6, CPA4, ZWINT, GINS2, CXCL5, GBE1, ABCA4, CPM, DEPP1, CYB5R2, KCNH8, ANXA5, UPB1, HJURP, HEPH, SYT12, TYRP1, EMILIN3, LRRC71, IGFBP3, MMP7, KRT86, NRGN, H1-5, PTH1R, MT1X, NUGGC, CD80, EVA1A, PLAUR, FAM241A, LOXL2, PTHLH, CTSS, MUC12, MT3, ITGAX, OLFML3, FMNL1, RNF144B, CYP2S1, CHRNA1, CHST1, BDKRB2, KRT15, AUNIP, IL32, TAF7L, CCL5, AMPH, TYMP, DUSP2, TNIP3, ABCB1, SERTAD4, PADI4, CDKL5, SQOR, IMPG2, ANXA1, TTLL6, PRSS23, CPA5, ID3, MEIS3, CD274, PROM1, MPP4, LCP1, RAD54L, GPR39, IL7R, NRN1, ORC1, PRICKLE2, DOCK10, SERPINB7, RRAD, ABTB3, FOXI3, SCN3B, CSF3, COL5A3, LPL, LY6K, AQP1, H4C5, SLC44A3, EGLN3, COL22A1, F2RL2, EPAS1, NRCAM, SMCO2, OGDHL, HASPIN, LBH, HIF3A, RECQL4, RAD51, KIFC1, FAIM2, E2F1, SAMD11, TREM1, CLIC5, GXYLT2, PRF1, VSTM2L, MOGAT1, CACNA1A, ABCA6, DCBLD2, LIMS2, AHNAK2, ARFGEF3, SELE, ADPRH, TMEM150B, SKA3, CDCA5, CCL20, LVRN, PCDH1, KYNU, EXO1, CDK6, RAET1L, C3orf80, DTL, SCN11A, SGK1, ARC, H4C8, HTR7, MAP1LC3C, AFF2, GIPC3, TGFBR2, EGR4, ME3, GINS1, KCNT2, DAB2, TNFAIP6, PRLR, HEATR9, TSPAN19, FN1, CMTM1, ATOH8, GIMAP8, GDF5, TNFSF14, BUB1B, CSF2, MGLL, LRFN1, PBK, NKX3-1, C2orf66, AMIGO2, TMCC3, BIRC3, PLAC1, MMP1, NEK10, TUBB2A, CLDN4, RIPOR3, TMOD1, PARP8, AKR1B10, TMEM98, CDC6, MCM4, POC1A, EME1, PKMYT1, HPDL, H3C6, SPMAP2, PID1, BEST3, ALDH1A3, RHAG, MAMDC2, GPR88, ARHGEF16, TERT, TAL2, SLC2A14, XKR5, SEMA5A, SEMA3C, H3C2, SMIM17, C10orf90, IFNE, HES5, E2F2, XAF1, MYB, FHDC1, C1QTNF1, TMEM217, SCN1A, VEGFC, BHLHE41, FILIP1L, NEURL3, MYBL2, HIVEP2, CRTAC1, POU2F2, IL4I1, GARIN1B, CCNP, PTGER4, TRIML2, CHODL, ASB2, EREG, CATSPERT, SRGN, FGF13, MME, HLF, EHF, CLDN1, CXCL1, CCKAR, GBP4, PTPRN, RRM2, ITGA9, MMP13, CDCA8, HR, ANGPTL4, DNER, CA8, GLIPR1, VSTM2A, CALB2, AIM2, ADAM28, PPP2R2B, RIMS4, PLEKHD1, CXCR2, CD40, HCAR2, ICAM1, ILDR2, GBP2, TLR6, IDO1, NT5E, GARIN1A, ADORA2A, IL24, PLA2G4A, ADCY8, ITGA11, ENTPD8, GFPT2, GRB7, KLHDC7B, TNNI2, POPDC1, RNF212B, PLA2G4C, MAMSTR, TCIM, TP63, ITGB8, C7orf57, MYO3A, MAD2L1, TNFRSF13C, IL10RA, SSPN, DSP, ZYG11A, RCAN2, IRAG2, COL14A1, DES, KRT17, ARID5B, ADAMTS9
